Paper: PMC4073643
Source: Rummagene, which extracts columns of genes from supplementary tables. Genes are given as human symbols even where the study used another organism, and not in the table's order.

Column: NIHMS557901-supplement-2.xlsx-DMR_annotation_table_txt-TSS
Genes (117): MDGA2 HBS1L TBX5 AJAP1 ZNF251 COL18A1 C8orf48 PTP4A2 CACNA1H SND1 ARHGAP23 SMIM43 LILRB4 C1orf198 MOB3A MDGA1 PLPPR5 VIPR2 ZNF98 CPSF1 ZFP14 SNAP25 STOM SCAP VPS28 SLC25A21 DLX6 FRMD4B LAMB1 BEGAIN CILP2 RNF144A ZDHHC17 CCR10 HYDIN FBXL16 ZNF610 GCSAML LARP1B PRDM6 DAW1 LSR KLF11 TEKT4 PIEZO1 AKR1E2 TDRD10 RUFY1 CTU1 CBLN2 CIAO2B C3orf70 SNRPF LMF1 SIM2 RNF114 BSPRY TUBGCP3 PLAGL1 GPX4 CDPF1 LFNG DPH1 HAGH FRG1 CKB MED24 ETFBKMT GABRA4 SP4 LHPP HAS1 ABHD16A FAM50B PIMREG SPSB1 MYO15B PVR B4GALNT2 HMX1 SPHK1 PRDM16 RRP1B ESPNL PRSS35 ZBTB44 MRPL28 S100A14 ARRB2 ECHDC3 NDFIP1 CEACAM16 C5orf47 ZNF331 TSHZ2 SMG1 ATRN CLEC4C GTF3C5 PEBP4 CALB1 CDH7 TPD52L1 RBP4 CAV2 ZNF550 PRSS3 PGF RPS13 GRWD1 GFPT2 WBP2NL PLPP7 SPG7 FGFR3 STK16 CCDC149

Column: NIHMS557901-supplement-2.xlsx-DMR_annotation_table_txt-on_gene
Genes (397): RPS6KA2 CAMTA1 LRRC3 MAD1L1 PIEZO1 DPEP1 DBH SPOCK2 CBLN2 ANK1 ITGA7 CABLES2 NFIB MDGA2 ADCY7 NELFB PTPRN2 ST14 DOK7 PCSK6 ZNF98 TIAM1 SLC6A3 KAZN PIK3C2A BIN1 LMNB1 FGFR3 KIAA0930 EPS8L2 NLRP5 STMN3 SIN3B DLGAP2 TSKU MROH6 SIX3 SYNJ2 TBX1 JAG2 TESC FOXO3 ZFPM1 BEGAIN EVA1A LYPD5 ZNF610 SLC4A11 ADARB1 POLRMT EBF3 PHACTR1 GRM8 FOXK2 ANKRD11 CPNE8 OBSCN NMNAT2 SH3PXD2B SPHK1 TRIM5 ST6GAL2 CATSPERQ AKR1E2 PRRX1 KLHL29 RBFOX3 GALNT16 IL34 PREX1 GLB1L AVL9 NDFIP1 TRPM2 NTM MDGA1 LSP1 MCF2L ARHGEF10 B4GALNT2 VAV2 MRGBP C1orf198 MORF4L1 HPCAL1 SLC34A1 ADGRA1 GAS7 LHX4 METAP1D GATA5 TLE2 CNRIP1 KNDC1 RGS12 MYO5B ZNF577 GALNT14 ARMC9 TRMU ZIC5 RPH3AL PLEKHB1 CCDC40 CHGA GLI3 DOK5 SUGCT SGCD HCAR1 ZNF746 DUSP22 COL4A2 ONECUT2 LILRA3 CYP11B1 ADAMTS16 SHE SLC8A2 RNF41 PIK3R2 DEAF1 RGS6 SHANK2 GABRA4 APBB2 CD38 PRSS3 EYA2 SERPINB6 AQP8 TSPEAR SLC45A4 PEBP4 COL1A1 ZFYVE28 DOCK1 LMF1 PLK5 TSPAN4 ERC1 AGAP1 KCNIP3 DNAI2 CLEC4C MICB PRDM16 CYP4V2 YJEFN3 ZBTB46 CCDC149 SPACA7 EPHA7 HBQ1 ZNF180 MYO7B COL6A2 GATA4 GPR35 AJAP1 LPCAT1 EMILIN2 CFAP77 COL9A3 URAD RUFY1 KIF1A FHAD1 NAV1 CHST13 PAN3 FBXO34 OGFR AHRR STK10 TBC1D9B RERGL POU6F2 ANKMY1 PGF CROCC GCSAML TNXB AP1M2 CDH22 EVC ALDH1L1 ECE1 JAKMIP3 PACSIN2 CCDC85C MICAL2 ITGA8 SLC10A4 MOB3A CACNA1B ZC3H12D FCGBP ZNF541 PHACTR3 SCUBE1 ADAM32 DIP2C PLAGL1 PRSS35 PARVG SRL ETFBKMT LIPK CSMD3 CMIP ALPL H2AJ ADAMTS15 MEST MAFK SSC5D APBA2 VWA7 TRARG1 GNAS ADAMTS10 GRIN2D LRRC8E KLHDC4 BICC1 PRX MYRIP KCP SUMO3 SLC12A7 CRELD2 SRMS ENTPD2 NLRP6 GLIS3 GABRB3 CDHR1 PPCDC DMRT3 CFAP144 PASK TTYH3 GRID2 SULT4A1 GRTP1 MED24 ARHGAP23 CYBA SLC17A7 MYO15B GMEB2 NTF3 DPYSL4 TBX5 ADCY9 RMI2 DAW1 PTBP1 SYNGR2 CELSR1 FAM163A HCN2 FAM162B TBCA AGO2 ISG15 CPLX2 MSLN TRPM4 DNAI3 ADAMTS1 FARP1 SLC35E4 SLC17A9 MOS CCDC88C LAMA1 CFAP74 CELF5 LOXL4 CKB SYNM CAPN1 CEP41 ANAPC2 IRX5 RAMP1 UNC45B CDC34 SORBS1 TAF10 HSF2BP PDE9A UROC1 DMRT2 ADGRB2 C16orf95 IRX4 TONSL ADIRF PGCKA1 NSG1 HECW1 TMTC2 IL17C ICAM5 CHLSN SPNS2 PIGR MICAL3 PACRG MOB2 ABCA1 DCLRE1C LTBP3 COL18A1 NIBAN2 COLEC11 COL23A1 TPD52L1 LMX1B SUN2 MRPL28 SLC23A2 FAM149A ESPNL RBP4 LHPP NEURL1B KY IGF2R SAMD3 PRDM6 RPS9 EGR1 IQCE TLE6 CA5A RAPGEF1 ADARB2 CELF4 CES2 ESPN CHST3 XKR6 PTPRM PIMREG CALB1 COL27A1 ZBTB7C MAML3 DNAH17 SRCIN1 GSDME LRRK1 HRC CTBP2 ZNF331 TNNC2 LAMC3 ITPR3 RIMBP2 BIRC7 LY86 TESMIN HYDIN ATP2C2 PTCHD3 TNFRSF10D SH3BP2 OLFM2 SMAD6 FRMD4B TFAP2A ALLC SLC9A3 KCNN3 CDH7 LRCOL1 PANX2 CTCFL ASPG ABLIM2 FAHD1 FAM135B ABCC8 DLGAP3 JADE2 MKX PDZD2 FBN3 MAP2K3 ATP4B PLPP7 TNS2 GPC5

Column: NIHMS557901-supplement-2.xlsx-DMR_annotation_table_txt-closest_gene
Genes (571): PIMREG MAP2K3 PEBP4 ZC3H12D SLC12A7 DAW1 TMEM132D OLIG3 SLC37A1 SIX3 SLC23A2 SPSB1 TMEM158 LAMB1 CABLES2 FBN3 RIMBP2 GLB1L FBXO34 DPEP1 FCGBP H2AJ GLI3 OR10G7 APOBEC1 VPS26C EPHA7 LSM4 MRPL28 COL18A1 AVL9 AGR3 KCNK18 TRAPPC11 LARP1B EGR1 AP1M2 VWA7 NFIB CFL1 WBP2NL CBLN2 ZNRF4 SUMO3 RBFOX3 BEGAIN ECE1 BIRC7 TLE2 MCF2L IGF2R TONSL HRC RNF130 PARVG ARHGAP23 GPR35 SLC6A1 PIEZO1 ABCA1 TAF10 MAML3 GCSAML CKB SLC6A3 ANKRD11 GATA4 CLEC4C PGF BHLHE23 JADE2 CEP41 OTOS ZDHHC17 HYDIN TBCA MICAL2 CFAP74 GPC5 LMX1B OBSCN CALB1 PREX1 C3orf70 SP4 COL4A2 TNXB TMTC2 PIM3 NTNG2 SLC10A4 H2BC1 SLC17A9 CCDC85C CSMD3 RNF114 SLC17A7 MAFK TNS2 APBA2 BAIAP2L1 EVA1A HMX1 MYEOV TMEM250 TESMIN CDPF1 EOMES TSKU TRIOBP LRRK1 DNAI2 SULT4A1 TSPAN4 KAZN MSLN LPCAT1 LHX3 DNAI3 EMILIN2 EVC ALDH1L1 MEST FOXF1 SPG7 ASPG B4GALNT2 FAM135B INTU TFAP2A ETF1 CDH22 HELT GOLIM4 PRSS16 ATP2C2 LILRA3 SRARP DLK1 FAT3 CHGA SLC45A4 CFAP77 ESPN SUGCT BUD13 HSPH1 FAHD1 ANAPC2 SLCO4A1 KCP EEF1A2 LHPP DOK7 FAM162B CDH17 ALCAM PIGR MRGBP PNLIPRP3 PLAGL1 FOXO3 CELF5 TBX1 RPH3AL LYPD5 MAGEL2 ATP4B PRSS35 ADAMTS10 ADIRF AQP8 ENTPD2 DOCK1 CTCFL ISG15 KBTBD11 ADAM32 PLK5 MROH6 CCDC40 HLX WIPI2 CDH7 KCNIP3 ZNF30 PACRG DLGAP3 ICAM5 GRTP1 CAPN13 PGCKA1 BSPRY SLC34A1 SH3BP2 GAS7 CPLX2 BIN1 DPYSL4 OGFR ABCC8 GPX4 FNDC10 GM2A LSP1 C5orf47 PRSS3 SCUBE1 PDE9A NBPF3 RGS6 ERC1 KRT80 ZFYVE28 PTP4A2 RMI2 FAM78A GNA12 SLC4A11 ZBTB46 ADAMTS1 TMC2 IRX4 URAD COL9A3 HLA-DRA KRTAP5-3 FOXE1 KY LMNB1 NMNAT2 ONECUT2 SYNJ2 CAPN1 CTBP2 C1orf198 MED24 POU6F2 NPTX1 PDXK RPS6KA2 IFT43 CHST3 SYNM MYO15B SPOCK2 NHP2 VIPR2 DPH1 NLRP6 CPNE8 ASXL3 ADCY7 ABLIM2 RERGL SPHK1 RBP4 NLRP5 RAPGEF1 KCNE2 ZNF311 IRX5 CMTM7 ALLC ZNF331 DLL4 SPACA7 DOK5 DLGAP2 MICB ZNF98 AHRR C16orf95 GLIS3 EBF3 NTM CAMK2G SIGLEC11 ERICH1 NSG1 EYA2 SPNS2 FFAR1 HECW1 CACNA1B PIK3R2 LHX4 CCDC88C TBC1D9B NELFB LSR ADAMTS15 CELF4 SORBS1 ETFBKMT SIN3B TRIM5 AJAP1 PACSIN2 NIBAN2 HLA-E MOS ESPNL MYRIP ECHDC3 GRID2 DIP2C PHACTR1 PTPRN2 BTBD3 GSE1 CELF2 RUFY1 SCAP SLC9A3 METAP1D PTCHD3 RXFP2 COL6A2 POLRMT PRSS41 PTBP1 GALNT14 FRMD4B GATA5 MDGA1 FUBP3 KLF11 TMEM132B CCDC149 KIAA0040 PRAC1 MUC2 SSC5D ZNF729 DEAF1 MB LRRC8E GRM8 ST6GAL2 GRIN2D FSCN1 UNC45B TLE6 YJEFN3 FLT4 ITGA8 CHLSN ZNF550 ZIC4 GSC POU5F1 ZNF610 PCSK6 GNAS JAKMIP3 ZFP82 PRX TNNC2 PPCDC DBH LFNG CDC34 PLPP7 MOB3A ZNF251 HSF2BP CADPS2 LMF1 PRNP SERHL2 TRPM2 GSDME FRMD1 ATRN LTBP3 PAN3 CYBA MYO7B FARP1 FHAD1 CTU1 CPNE7 GFPT2 SYNGR2 COLEC11 MADCAM1 CACNA1H TRMU CYP11B1 KDR IL17C NAV1 UGT2B28 PRDM6 PRDM13 KLHDC4 GABRB3 MOB2 SHANK2 MICAL3 TSPEAR CD38 TRARG1 ADARB1 HS3ST6 STK10 RNF41 TOX2 TRPM4 PHACTR3 HPCAL1 LRRC3 ALPL SAMD3 LAMA1 ZBTB7C APBB2 GABRA4 EPS8L2 GALNT16 LY86 PTCRA ARRB2 SGCD SSR1 SRMS SRCIN1 IQCE LITAF ADAMTS16 PLEKHO2 LRCOL1 NCS1 DMRT2 SMAD6 MAD1L1 UROC1 TTYH3 CROCC IL34 ZNF577 NFIC XKR6 TNFRSF10D ARHGEF10 ANK1 CFAP144 KCNN3 ZNF469 KIAA0930 MDGA2 FAM149A FOXK2 DCLRE1C ITPR3 ADGRB2 KIF1A COL23A1 AGAP1 TIAM1 TCF3 DUSP22 GMEB2 F13A1 VAV2 GFRA2 SHE OLFM2 MKX RAD51AP1 ANKRD16 ZNF746 HCN2 LOXL4 BICC1 NOL4 SERPINB6 PLEKHB1 CLPTM1L NTF3 GTF3C5 CES2 DENND6B CMIP ZIC5 CAMTA1 RGS12 CA5A MRM1 COL1A1 PTPRM RRM2 DMRT3 NAXD GPSM1 STOM PRDM16 LAMC3 PDZD2 TESC CYP4V2 HLA-A TSHZ2 DNAH17 SPATA19 RAMP1 LILRB4 ZNF229 S100A14 SLC35E4 TFDP2 AGO2 PIK3C2A KNDC1 CNRIP1 MORF4L1 FAM163A STMN3 HAS1 ADARB2 TPD52L1 PASK ITGA7 ZFPM1 AKR1E2 ST14 CATSPERQ SH3PXD2B CRELD2 PANX2 NOC4L LIPK CPSF1 CDHR1 ZNF180 ADGRA1 TXNRD1 FRG1 TUBB8 ACP3 TBX5 TUBGCP3 HCAR1 CHST13 KLHL29 NDFIP1 ZNF541 WNT9A SLC46A3 HBQ1 GLYATL2 TRIM31 JAG2 ARMC9 RPS9 FGFR3 NEURL1B SUN2 F11 MYO5B COL27A1 PRRX1 CATIP SLC8A2 ADCY9 ANKMY1 MT4 SRL UTP6 CELSR1
